Gene lists read by software from the paper's tables and supplementary files (Rummagene). Names were converted to human gene symbols, whatever the organism studied; row order is not kept.

Genes (2169): PCBP2, DPEP2, AIF1, LYVE1, GABARAPL2, SUMO2, LAMP1, SRP68, ALCAM, CARTPT, H2BC21, EPB41L3, PLEKHB2, S100A13, TENM1, EEF1A1, NOTCH2NLC, FABP7, PDLIM3, CLIC1, SCUBE1, FAT3, NCAM1, ASL, ERBB4, PENK, PLOD3, VWC2L, ACTB, BAX, SDCBP, RAN, CDH19, CDH1, ACTN1, HSPA2, B3GNT2, RTN4, UBE2V2, MAN2A2, VTN, ICAM1, SELENBP1, LIPG, IGFBP6, EML2, ADAMTS4, EFCAB14, KCNQ2, FASN, PLXDC2, MXRA5, PCDHB15, CPB2, PSMB5, CALB1, CLN5, QPCTL, CD300A, RNF13, LIPA, RNF150, NDRG4, BTD, EXTL2, PLXNB2, TNFRSF19, MYCBP2, PTPRN2, DDR1, PLIN3, AZGP1, GABRA1, PGLYRP1, BDNF, FJX1, B4GAT1, PALM, NTNG1, PXYLP1, ALB, VASN, PLA2G15, GPC1, STC1, PTN, NCAN, CRYZ, PEA15, LGI1, ALDOB, TPD52, MFRP, B4GALT5, PON2, WBP2, LY96, EIF4B, NCSTN, ERP44, HEXA, PTPRD, CD55, DNASE2, MRC1, CACNA2D1, LCAT, SRPX, GBA1, DGCR2, COL5A3, CD48, AKAP12, CACYBP, PPT1, KRT83, CRELD1, P4HB, FUT8, CADPS, CAND1, TINAGL1, PLD4, CAP2, CPZ, TYRO3, NID2, MMP14, TRH, PRSS3, UBE2N, GLCE, SCRN1, MMP2, PTTG1IP, LRRC4C, NECTIN3, GALNT16, CNTNAP4, KRT5, PODXL, GNS, DYNC1I2, MMP24OS, NXPH4, ANGPTL2, SPINK5, GALNT18, PET117, GFAP, FXYD1, ELFN2, PEBP1, CD93, CBLN1, PTPRS, NECAP1, THSD7A, S100A7, NRP2, CAT, PCDH10, GALNT17, EMILIN2, ATIC, CD44, UBE2O, SORCS2, GALNT5, PLAUR, OSMR, FGG, PITPNA, PDGFRA, GLRX, GLIPR2, STX6, PRND, TMED7-TICAM2, KPRP, ENG, APLP1, PTPRC, PCDHA10, FCN3, SEMA4F, SEZ6L2, SCPEP1, CYB5B, PTGDS, XPNPEP1, SMOC1, FITM1, ACAT2, SCAMP1, TUBB4B, B4GALT3, CILP, RNF167, EPHA5, SPTB, CGREF1, F13B, EPHA10, ADGRB3, CALU, LILRB4, PCDH20, TREM2, ENPP2, CRIM1, SUCO, VWA7, C1GALT1C1, PDGFC, NCS1, AOC3, PROZ, CRYAA, ZNF648, PRL, PLXNB1, SELENOW, LRP11, MAP4, NOTCH2, ADAM11, LZIC, C1orf21, FSTL1, ASGR2, LGALS3BP, RAB11A, FAM234B, SCG2, HBA1, GP1BA, AAMDC, LRP1, ICOSLG, EFHD1, MCFD2, VIM, KPNB1, MAP1B, IGFBPL1, CDH3, CDH23, CFL2, LOXL1, SERPINA6, CCER2, IFNAR2, TAC3, LDLRAD3, OBP2A, PLG, METRNL, PCDHGB5, CALB2, ARL3, MTSS2, UBL3, CD300LF, SCG5, MINPP1, PCYOX1, HEPH, CST6, CRYM, COA3, LAMTOR2, PTPRF, NTRK2, MTAP, SFTPD, THBS1, GPIHBP1, MAN2A1, PPP2R1A, SF3A1, FMOD, NXPH1, CUTA, SPON2, ARMH4, NMB, SFRP2, CD46, MSN, NPDC1, ANG, GXYLT1, SLIT1, USP14, DIPK2B, VSTM2B, PSAT1, GPR158, SPP1, VLDLR, MANSC1, SCN2A, DKK3, COL16A1, PITHD1, IQGAP1, NLGN1, MANBA, TXNDC5, KRT6B, QDPR, YKT6, NEFH, ST6GALNAC5, ATF6B, TPST1, NSFL1C, ORM1, MAN2B1, PCDH19, SERPINB12, INAFM2, GFRA2, MIEN1, TAFA5, GRM4, NETO1, CDH6, CFHR4, PRKCG, SELENOF, CD84, ERAP2, GUCA2B, GRP, EPS8L2, FAP, PTPRR, PCDHGA3, HAPLN4, RAB6B, CDH9, PSMA3, CD59, LRIG2, CKMT1A, DDAH2, BCAM, H2AC20, RNASET2, GALNT2, TDRD7, DLD, KRT34, COL21A1, RELT, CTRB1, CHL1, PLEKHB1, SYT11, PAPPA2, USP5, SH3BGRL, C1RL, MOXD1, KITLG, CTSF, KCTD12, NCALD, NRG3, TNN, HBZ, SERPINF2, GDF15, SPOCK1, APOA2, CALCA, ITIH2, MTURN, RAB4A, TIMP4, EZR, FAT2, IL18BP, PI3, BPNT2, THBS4, H4C1, NPTN, PCMT1, SEMA4G, GNPDA1, FKBP1A, KRT17, TOM1, CPXM1, NAP1L1, YWHAG, HCN4, ENTPD6, MIA3, SERPINA3, GCLC, HLA-C, C4BPB, DSTN, PRDX2, SCN3B, FAM3B, EMC7, LAMA4, MIF, FBLN1, VWC2, HPR, TAC1, CAST, FSTL3, EPDR1, PCOLCE, NEFM, HLA-DRB5, TMEM59, GRID2, NDRG2, MDGA2, CNTN4, CDH13, CPN1, PDCD6IP, ABHD14B, MEGF11, ADGRL1, ADD2, PLOD1, CA4, THY1, TNFRSF14, ANXA6, NGFR, DSC3, KRT2, PGM2, EIF5A, YWHAB, PSMB4, TPM3, ASAH1, TXNL1, CPN2, DRAXIN, ADCY5, PCDH12, ARHGDIA, KDR, SHH, GFRA1, BMP5, PRKCSH, CNTNAP3, PRRG1, CSF1, SYT7, GOT2, ABCA8, LAMP5, CDH7, LGMN, VCAM1, COL1A1, NUCB2, CLMP, KIAA0319L, CHST15, NRP1, PCDH18, OLFML2A, RANBP1, SCN4B, SYN1, TWF1, SELL, MPST, F11, SVEP1, EXTL1, NCR3LG1, ULBP2, EXTL3, STX8, CAP1, PPIB, TM9SF3, UFC1, EFNA1, FABP5, LRRC4B, APOC2, LUZP2, SERPINA5, CYP21A2, ENDOD1, WFIKKN2, DCBLD1, LOC102724023, SIRPA, NFASC, A2M, ALPL, CHIT1, PLEC, NELL2, SEMA6C, LAMC1, HS6ST1, DDT, PDIA6, PLBD1, LFNG, COCH, BASP1, SYNJ2BP-COX16, CD58, HEPACAM, CSF2RA, SHISA5, FTH1, JAG2, NAXD, LDHB, STX1B, ATP1A1, MASP2, EPHA4, METTL21A, DNER, PCDHAC2, EGFL7, ERBB3, UXS1, CPAMD8, ADAMTS13, DISP3, GKN1, DPYSL2, CD83, LRP8, MELTF, IGSF8, LDLRAD2, ARHGAP36, LMAN1, ASPH, MYG1, MYH11, DNAJC10, PCSK1N, ADM, ZFPL1, MET, MERTK, C6, YOD1, PRPS1, SCARF2, PRKAR1B, GNG12, TRIL, SGCE, CNTN3, ARPC2, APCS, NAXE, KLK8, CENPF, FAM174A, C1QA, KIAA1549L, TMEM130, EXT1, VWF, COL18A1, NDRG1, F13A1, TMEM132C, SEMA4C, NBL1, CNTFR, CTSD, CNDP2, UBE2D2, FLT4, NRN1, OSCAR, THOP1, PMCH, HLA-B, VCP, YWHAE, ENPP6, GAL3ST4, MT3, DPP3, GLB1, FSTL4, PLXNA1, FLNC, ATP6AP1, CETP, LBP, CBLN4, ADSL, PRDX3, NRSN2, DDAH1, NECTIN2, APOH, HNRNPK, SLC38A10, PLXND1, TIE1, SYT3, NDNF, CDC42, TAFA4, ERAP1, GM2A, C9, PVR, CA10, ITGAM, FGFR2, MDK, PCDHB16, NRXN1, COLEC11, STX7, RNF149, SRGN, TSKU, FAM20C, FCN2, FLRT2, ISLR2, DZIP3, NT5E, C11orf87, MYOC, APOL1, CLIC6, EFNA5, ART3, RGN, DSG1, CCN2, NXPH3, GPLD1, CFHR2, FZD1, EBI3, ADAMTS2, LTF, GLUL, AHCY, DDRGK1, CDH20, CLUL1, EHD1, A4GALT, REG3A, HLA-DRB3, CYTL1, LAMA5, APOC1, SPARC, PTPRJ, CP, PEBP4, SEC23IP, TGFB2, IGF2, CX3CL1, AGRN, MFAP2, CFH, IGF1, CALML5, ROBO2, CILP2, PSMC3, ANXA1, OSTM1, PON1, PTPRB, ITIH1, FOLR2, REG1A, NAGA, CDH10, PF4V1, TNFRSF21, NICOL1, CRELD2, F10, NLGN4X, MGAT2, DPP10, CRLF1, FUCA2, DYNLRB1, TF, REXO2, PAM, CACNA2D3, S100A9, CFL1, SDK1, CCL14, TPM4, NPC2, MEGF6, MMRN1, MSLN, PCDH8, CTSL, EMC10, ELN, TNFRSF1A, CAB39L, PFKL, EEF2, ENTPD4, SMS, SERPINA7, TMEM132D, ADAM17, VGF, CPXM2, ARL8B, LGALS1, NT5C, C1QB, HAMP, CFP, BAMBI, PSMD10, SCUBE2, CREG1, CHGB, SNCB, LAMC3, TOMM22, HAGH, CD163, MARCKS, FCGR3A, SUMF2, GYG1, CCT6A, UBE2L3, SEMA6A, PKDCC, NCAM2, AKR1C3, FETUB, BSG, LOXL3, OLFML1, NPEPPS, LASP1, ESM1, CUEDC2, NPTXR, GALNT10, COL5A1, IFNAR1, PCDHGC5, ABCA2, NPTX1, ADH5, RBP4, SRI, PIN1, KIRREL3, PDGFRL, SPRING1, ALAD, MOG, TGFB1, ST8SIA5, PVALB, CNPY4, YWHAH, OLFML3, FKBP2, PPM1L, HINT1, TPP1, RWDD1, TPD52L2, GNB1, SOD1, OMD, ITIH3, ECE1, TRHDE, SPTA1, FGL2, ADAM22, FAIM2, C4A, LAP3, ACE, DSC2, PGP, C4B, CD99L2, PUDP, CD320, TBCB, LUM, MRPL33, NTNG2, ACO2, MARCKSL1, CDC42EP4, DBI, MYH9, DNASE1L2, RMDN3, FLT1, TBCA, LPP, GALC, ITM2A, FN3KRP, NDST2, PLS3, S100A6, QPCT, PRSS23, GSTO1, TMEM25, ABRACL, LCN2, FTL, OBP2B, SERPING1, HLA-E, GASK1B, HSPA13, ABI3BP, H3-3A, NSF, SOD2, DDB1, RGMB, CELSR2, GNRH1, SMPDL3A, APMAP, KLK11, HSPB6, CDH12, KRT1, DSC1, COL28A1, OXR1, PGLYRP2, PPP3R1, MARCO, ALKAL2, ZP2, PON3, SEZ6, RFNG, CHST10, NPY, FUCA1, ASTN1, UFD1, TPBG, NUTF2, CXCL12, STMN2, L1CAM, LY6D, CHAD, PREP, ATOX1, HLA-DRA, NEU1, SEMA3E, FREM1, KIAA0319, C1S, NPPC, BCAN, DLK2, MT2A, GAP43, LRRN1, CD109, EPCIP, TFRC, CCDC126, ROR1, PGAM1, HIBADH, SLC2A1, RAD23B, PTK7, SEMA3F, AKR1A1, CNPY3, IDH1, PIK3IP1, ATP6V1E1, XCL2, MMP17, YWHAZ, FHL1, NID1, GPC5, GLTP, FABP1, KLK7, SFRP4, CHST8, VIT, AK1, SEMA4A, C8G, AEBP1, PCSK9, POSTN, CRABP1, FUT1, CEL, TUBB6, LRPAP1, SAA1, RNASE1, ACO1, ACTR1A, ITGB2, GGT7, HSPA6, RTN1, ADAMTS8, SERPINF1, GFRA3, APP, GPNMB, HTRA1, GOT1, CNDP1, FZD7, FBLN2, CALY, CBLN2, S100B, ITIH4, EMILIN3, CHST14, CHST6, CADM3, DNASE1, TMSB4X, IGFBP2, LAMTOR5, STX1A, HBD, CPM, GAPDH, WIF1, AQP4, EPHB2, CORO1B, XYLT1, EDN3, FDPS, CLEC14A, ENSA, OXSR1, IGFBP5, STOM, COTL1, CASP14, EGFLAM, SEL1L, DNPH1, CAPG, CALM3, LTBP1, S100A4, NSG1, GALNT6, QSOX2, COL26A1, MUSTN1, NEDD8-MDP1, QSOX1, CXCL16, SLC39A12, ADH1B, CNN2, COLEC10, SHISA4, CMBL, FAM20A, C1orf56, SLURP2, PRRT2, ADGRG6, BLVRB, DAG1, F9, RELN, UBQLN2, PCSK6, HPX, ITM2C, NOTCH1, ROBO4, ST8SIA4, PDGFA, PLXNA2, SLC5A5, ENO3, MFAP4, PPBP, PLTP, ECRG4, AMBP, CORO1A, SCGB1A1, EFNB2, CTSO, BGN, CLSTN3, JCHAIN, BMPR2, NUDC, NEGR1, ITGA7, TIMP2, RHOC, TNFRSF6B, UPK3BL2, ARSG, SCAP, PFN2, FAM171A1, CA14, SUSD5, MRC2, CDC50A, CCK, ARHGDIB, BTN2A2, LCP1, LPA, CDH18, PILRA, CHST3, PSMB6, HDHD2, LPL, S100A11, ST6GALNAC1, OLFM2, NELL1, CTBS, GGCT, DPP6, COL5A2, ENPP4, LILRA2, VSTM2A, TUBA1B, PTPRG, NPPA, CHPF, NAGPA, PCDHA4, PTPRN, SERPINE1, MTPN, YME1L1, PDE3A, HP, MAN1C1, ARF3, PLBD2, CHI3L1, LINGO1, ICAM2, GDI2, TYMP, PLXNB3, HGFAC, CDH4, MAPRE1, LTA4H, DEFA1, SNCA, GRN, CPD, TUBA4B, SPRN, LAMTOR1, SIGLEC14, SCN2B, FGA, TNC, HEBP2, OGFOD3, BOC, DNASE1L1, GMFB, PRDX6, GABARAPL1, IGSF1, HGS, RECK, CFD, EFEMP2, FABP4, OLFML2B, VNN1, COL4A1, GSTM2, ENO2, BPNT1, UFM1, NDUFV2, NME3, ADAMTS1, PBXIP1, FLRT3, MXRA7, CLSTN1, ENOPH1, PCDH7, GASK1A, APRT, PCDHB2, CPLX2, ITGBL1, TPM2, SCG3, MMP16, IFI30, MTMR4, CDH5, MDH2, ERLIN2, BACE1, MAG, PSMB3, MXRA8, ALDOA, SLIT3, HSPE1, ANXA2, POFUT4, EFNB1, PGK1, MANEA, DDR2, CHI3L2, HSPD1, SLITRK3, ATP1A2, POMK, CRKL, SEMA6B, SAA2-SAA4, HAVCR2, CADM1, PDCD6, CLEC7A, F3, NUDT3, SNX12, SORCS1, NOTCH3, BST1, EGFR, ADGRA3, GNPTG, PTGES3, KCNJ9, AP2A1, BPGM, SMPDL3B, RSU1, NTS, LAMP2, HS6ST3, PSMA2, GOLIM4, PSAP, PRG4, JUP, CCT2, MESD, ST13, NAGLU, MYL6, CDH11, BLMH, COPB2, HEG1, FRZB, NBR1, ADAMTSL1, COL11A1, DPP7, GSS, NTRK1, ACP1, REEP2, LTBP3, C17orf58, SLIT2, NDST4, NOMO2, GSR, OTUB1, EPHB6, LRG1, DYNLL2, SERPINB1, RCN2, MAN2B2, PDIA3, AMIGO1, UGP2, PARK7, GDA, ATP1B2, CFHR1, LAMB1, C11orf96, BLVRA, TWF2, NLGN3, WDR1, TLL1, DLG4, SPON1, FGFBP2, CD74, SUSD2, MMRN2, IAH1, GANAB, SPINK1, IGLON5, RAB4B, RTBDN, KLKB1, C8B, CNTN6, RDX, CNR1, APOE, JAG1, HHIP, SLITRK4, KRT74, SLC4A1, SH3BGRL2, C1QTNF5, RAB14, SLC25A6, CSRP1, C3, TMEM59L, MYRF, ANGPTL4, B4GALT1, FNDC5, ME1, PAPLN, EEF1G, UNC5B, KREMEN1, RTN4RL2, MGAT3, ESD, ACP6, TCP1, F5, CLEC11A, MATN3, PCDHGC4, CAPZB, DCHS1, ASTN2, APOB, SPESP1, SMPD1, SLC22A17, ADGRB2, MFAP5, CD99, MPI, FURIN, CNTN2, ST8SIA3, ROBO1, BMP4, TRIM2, CSMD2, PCDHGA5, SH3BGRL3, LTBP2, SEZ6L, PXDN, PLD3, DCD, TAFA1, HMCN1, CD177, CPQ, FBLN7, C7, IGSF21, TXNDC12, HSP90AB1, LILRB5, NTRK3, FN1, CTSH, SPARCL1, PCDH17, TXNDC17, JAM2, PPP1R14A, GGH, TLN1, PCDH9, LTBR, RNPEP, TFPI, EXT2, LCN1, SLITRK2, GABBR1, CDH2, TGFBR1, APOM, XYLT2, THSD4, PKLR, CCN5, SELENOP, LILRB1, GLO1, PNOC, ASPRV1, GALNT11, PSMA4, AHSG, TGFBR3, PCDH1, CALD1, FSCN1, CA12, SERPINE2, ADAMTSL4, B3GAT3, FZD8, ILDR2, LEFTY2, CTSA, ADGRB1, SNED1, CD47, CBR3, TAGLN, CD248, PAMR1, GAS1, BCHE, JAML, IGFBP4, SLPI, TNFRSF8, IL1RAPL1, CRB2, SEMA7A, PGRMC1, CA3, GPC4, ADAMTSL2, RPN1, ANPEP, LAIR2, C5, LYPD1, SNAP25, ASPA, GNG2, ALDH1A1, ARSA, PSMA1, INHBB, MGRN1, FNDC1, EHBP1L1, STX12, GSTP1, CNTNAP1, VAMP1, SUMF1, PCSK1, PSMA5, UGGT1, CSPG5, APOA4, BMP1, ADGRG1, SERPINA1, PLA1A, CPPED1, GUCA2A, FGF12, TNR, PCDHGB4, EIF2S2, GC, STC2, VIP, A1BG, RARRES2, DLST, SPP2, ADAMTSL5, POFUT2, SOD3, CA2, SNCG, EIF4G3, IMPA1, PROCR, PTPRM, LGALS3, CPVL, PCDHB10, RETREG1, NME1-NME2, UBA1, LILRA3, B3GALNT1, EFNB3, DMKN, WARS1, TENM2, RNF11, CBR1, HAPLN2, SERPINB9, FKBP9, HSP90AA1, CHST1, EPB42, SLC12A2, TOM1L2, CCDC80, NRN1L, EVI2A, MAN1A1, SKP1, RBBP9, CRHBP, PKM, TNFSF12, SLITRK5, TOLLIP, PSME1, TMOD1, MMP10, NEFL, MLEC, PNLIP, TNFSF12-TNFSF13, ANK1, PTPRU, LDHA, SERINC1, SDC4, ADAMTS3, PEPD, PRDX5, NRGN, UQCC4, RTN4R, IGLL1, PDIA4, NQO2, FBN1, AGT, CHST7, FAH, LY6H, SEMA3B, PI16, TGOLN2, GGT5, APLP2, DNAJB11, PIGR, PCDHGA9, PODXL2, IL1RAP, RBP1, LAMA1, RNASE2, DCBLD2, BRINP1, CTSC, CCL18, B4GALT2, GALNT7, PTPRK, CEND1, GIP, VCL, VAMP2, ACP2, PRDX1, RBP3, GALNS, FAM20B, PDYN, IL6ST, C1QTNF4, EPB41L2, CNTN5, GAL3ST3, HSPA8, PLA2G7, GLB1L, KRT16, TNNC2, PSMA7, COL3A1, JAM3, CHST12, SEMA3G, IGFBP1, HSPB1, CZIB, CD14, ANKFY1, POMGNT1, CAMK2B, SDC1, WNT6, CDH8, HK1, MMP28, NRXN3, CANX, VSIG4, KNG1, SLC12A5, RIDA, SEMA3D, MAN1A2, SLITRK1, CAPZA1, EPHA6, PHPT1, ST3GAL6, HMCN2, WNT4, APOF, RGMA, KRT9, HCRT, MAMDC2, F12, SLC6A1, PGM1, HBB, LAYN, LAIR1, ABHD14A, POMC, SST, TMEM132E, METRN, NUCB1, RAB2A, VAPB, LRFN2, MBL2, RTN4RL1, CST1, APEH, EGFL8, TEX264, BKGD, LY86, ATRN, CSPG4, SLC3A2, UCHL1, C1QL1, GRIA4, LINGO3, MDGA1, CAPNS1, EPB41, NECTIN1, UNC5C, RPLP2, FGFR1, AP1B1, IGDCC4, CTSS, MSTN, LRRTM2, SLC9D1, PDGFD, PDXP, ACAN, SNAP91, RCN1, HMBS, ADGRL2, PCP4, TNFSF13B, GPX3, SORT1, CFHR3, IGFALS, IGSF3, CAPZA2, VCAN, PAFAH1B1, STMN1, AGA, TPI1, KRT10, ANGPT2, PHB2, B3GNT8, COL15A1, CBLN3, DYNLL1, CHRD, PGAM2, CTHRC1, MAPT, CD9, CHRDL2, COL6A2, PRNP, PGLS, UST, LDLR, CADM4, TTR, PSMB1, DNAJC3, EFEMP1, MAP1LC3B, BIN1, AGRP, CAMK2G, GDI1, TPM1, OS9, OSTF1, ANXA5, FLRT1, PCDHGB2, CPA4, SPART, PCDHGC3, LNPK, DPM3, AHSP, EDIL3, GLG1, NPNT, OXT, PSMB2, FABP3, VAPA, ADAM9, NEO1, ANGPTL1, DPT, GRM3, TMEM165, UBL4A, IGLL5, PRRT3, HLA-DQA1, ATP1A3, HBG1, GPC6, YIPF3, AARS1, LRP6, GRB2, ERMN, CADM2, PIANP, GPR37L1, GLA, GDF11, TMED9, HLA-DRB1, SHISA6, OAF, CFHR5, CHGA, PPP1R7, PGD, LRFN1, MB, AKR1B1, CLSTN2, IFNGR1, HSPG2, SLC1A2, FAM3C, LRTM2, DBH, CST3, PZP, NTM, AP2B1, COL14A1, ADA2, SPTBN4, FSTL5, UBE2K, HYOU1, AXL, RNASE6, TAGLN2, CHSY3, UNC5D, LSR, THBS2, CD81, SORCS3, F11R, B4GALNT1, FLT3, NRCAM, SAA2, FCGBP, LRP4, FGFR3, SORL1, SELENOM, HYAL1, SERPIND1, TAFA2, SYT2, SFRP1, SIGLEC9, VWA1, HSPA5, BMP6, CPLX1, NLGN2, CLIC4, RIC3, PPP3CA, LSP1, HSPA1B, GINM1, TXNRD1, SEMA4D, IMPG2, ISLR, TKT, LAMA3, TWSG1, CAMK2D, PPP5C, PLXNC1, CRTAP, STMN3, KRT78, LRRC4, ITM2B, PCSK2, GLDN, TMEM132B, YWHAQ, SEMA4B, PROC, ADAM28, CNTN1, FAM177A1, AKR1C1, CRTAC1, HACD3, HEXB, MEGF10, RPL7, CLTC, CXADR, LY75, GALNT15, SEMA3A, SCUBE3, CA11, EPHA7, ADCYAP1R1, LYPD6B, LAMA2, PAICS, COLEC12, PCDHGA4, DCC, CD209, C16orf89, ATRNL1, DNM1, BID, GSN, GPR37, CEMIP, PFN1, SDF4, NPTX2, FGB, PLXNA3, HSPA4, CRISP3, EDA2R, CRYAB, PRCP, PRSS2, FRRS1L, AMPH, DSG2, AMY2B, H1-3, TGFBI, TPPP3, B3GNT9, SLITRK6, ENPP5, C1GALT1, FXYD6, VASP, AHNAK, SQSTM1, BMP7, ERVMER34-1, ECM1, TALDO1, TNXB, ICAM5, IGSF11, MCAM, TNFRSF12A, FCGRT, PPIC, GOLM1, GPM6A, CDH22, GAA, MGAT4B, MGAT4A, LSAMP, TMEM132A, BOLA2, GRIA3, CDHR1, MAP2K1, SHBG, LMAN2, LMTK3, CACNA2D2, NDST1, FGFR4, SPOCK2, SERPINB6, ANTXR1, ATP1B1, CTSZ, FIS1, OMG, PEDS1-UBE2V1, VMO1, OGN, LRIG1, MT1E, CD33, MPP1, RCSD1, STAB1, ATP12A, GAS6, APOA1, KIT, GREM2, C1QBP, CD302, CCN3, NIF3L1, DHH, GALNT13, TMED4, DCN, GFUS, ADAM23, CLU, CYRIB, PCDHGA10, MEGF9, SIAE, CRP, FNDC9, SPTBN1, ADAM10, SULF2, ST6GAL2, MANEAL, C1QL3, GOLM2, UNC5A, XXYLT1, PRELP, THBS3, GLOD4, RAB35, RPN2, MASP1, HLA-DMA, SBSN, APOC3, FREM2, HCN2, CACHD1, FLNA, MPZ, CDH15, NRXN2, C2, PRKAR1A, ATP2B2, PLXNA4, ISM1, IGFBP7, TGM2, SIL1, NXPH2, MGAT5, CRK, MMP24, S100A1, SSC5D, WFDC1, SSB, FBN2, CHADL, AFM, TMEFF2, CLEC3B, EPHB1, FAM234A, IDUA, COL4A2, PFDN5, SUGT1, CAPN1, ECM2, CRIP1, SLC39A10, IGFBP3, LRP1B, PLXDC1, COL1A2, CSTB, NENF, CD200, MDH1, PROS1, MGAT1, NAPA, PNP, CSF1R, F2, PEAR1, CORO1C, ST8SIA1, FOLR1, HRG, UBC, CYCS, ITGB4, SERPINA4, DSCAM, CD5L, PCDHGA6, MFGE8, PCDHB5, AMY2A, EPHB3, LTBP4, SERPINA10, CPE, PTHLH, KRT14, NUDT5, COL6A3, ESAM, KCNE5, TIMP3, PDGFRB, MANF, MMP15, DIPK1C, CNTNAP5, CFI, ENO1, MGP, ZNF511-PRAP1, SPINT2, ACYP2, ITIH5, ADGRL3, CAMK2A, TENM3, FKRP, RAD23A, OLFM1, HSP90B1, GPR180, RNASE4, SYT1, EMILIN1, ADIRF, MPZL1, TAGLN3, ACHE, SPOCK3, MEGF8, SEMA3C, VSIR, PDGFB, AJAP1, LINGO2, ADAM15, KLK6, CRISP2, CHRDL1, GALM, PRRT1, CKB, APOD, GALNT1, OPCML, RAB10, C1QC, IL6R, MATN2, GNPDA2, CD82, LAMB2, TIMP1, IDS, KLK10, SVIP, TM9SF2, PTMA, TPST2, MYDGF, MST1, FCGR2A, PODN, CCN1, HPRT1, LHPP, GSTM1, NHERF1, ITGB1, EDNRB, ATP6AP2, CNTNAP2, DNAJB2, IGF2R, ST3GAL4, ADAMTSL3, CDC37, CALR, TXN, ACYP1, FBLN5, SEMA6D, SPINT1, TLL2, ST6GAL1, SBSPON, TCN2, APOC4, WSCD1, TMPRSS5, COMP, SERPINI1, MIA, TUBB3, COL6A1, C1R, ACTG2, DSP, CHID1, ORM2, PCDHGA12, CANT1, AP2A2, FAT1, FCGR3B, GPI, VAT1L, PCSK5, HABP2, CRISPLD1, AVP, RGS10, GRIA2, SCRG1, ADPGK, CPB1, C4BPA, PTPRZ1, C8A, FAM3A, EMC1, ALDOC, STAU1, ANGPTL7, SLC8A2, HLA-A, MAN1B1, RNH1, WFDC2, COL12A1, EIF2AK3, B4GALNT4, ABAT, ARSB, MILR1, PPIA, LNPEP, UROD, F7, PTPRT, PDXK, INHBA, CTSB, LYNX1
Column: 12014_2024_9507_MOESM2_ESM.xlsx-Batch8-Gene_Symbol

Paper: PMC11437921 (part 8 of 14)
